Paper: PMC7338087
Gene lists read by software from the paper's tables and supplementary files (Rummagene). Names were converted to human gene symbols, whatever the organism studied; row order is not kept.

Column: 157217_1_supp_489911_q6xgkc.xlsx-Sup_Table_S4_Sign_RA_vs_LA-Unnamed_1
Caption: Supplementary Table S4
Genes (109): CXCL12, PRKAR2B, COL6A1, AKAP7, SCG2, IGSF1, CALB2, SFRP1, SOD3, PIP5K1C, CACNA2D2, PPDPF, CPLX2, HMCN2, LTBP2, NEFL, SSC5D, COMP, SPARC, EPB41L2, EMILIN3, THBS4, ALDH1A1, L1CAM, ZNF875, CCT3, ALCAM, S100B, HYI, ATP1A1, PTX3, LGALS3, MRPL33, MYL2, RAD21, TFB1M, ENG, FHL1, FKBP5, FBN1, FHL2, TMOD2, CYGB, FMOD, CILP, DNAJC4, SLIT3, NNMT, GGT5, UBE2J2, CARHSP1, FADS1, TNC, CADM4, CDH19, COL3A1, PCOLCE, NEGR1, SLC30A9, ABI3BP, TGM2, CORO2B, SUSD2, PTER, TGFBI, EFNB1, NSDHL, GPRIN3, PDLIM7, ACTA2, FBXO2, RETN, IPO13, SERPINF1, NPR3, SYN1, GNAO1, BMP10, RBP7, SYN2, GGT1, TNXB, PLCL1, NASP, COL6A3, MFAP5, CHL1, VCAN, COL6A2, NGFR, COL12A1, CTSL, MAN2B2, CALD1, ADAMTSL4, IRAG1, SST, SBK3, CASZ1, ART3, IGFBP5, CRABP2, ADH1B, TH, ASPN, INPP4B, HSPB3, COL1A1, VAT1L

Column: 157217_1_supp_489910_q6xgkc.xlsx-Sup_Table_S3_Sig_V_vs_A-Unnamed_1
Caption: Supplementary Table S3
Genes (708): ABLIM2, ARL15, ABCD2, AHNAK2, NPPA, SH3BGRL, ADM, DNAJB4, PGRMC1, FDX1, FRMD8, PTPRS, DCLK1, ITPK1, SREK1, CORO2B, CCDC51, PPP1R12A, COL14A1, TBC1D24, IGFALS, INPP1, HPR, CST3, SDHAF2, NDUFS5, MGMT, NUDT16L1, AKAP17A, APOH, ASPH, APOL1, MFAP4, ORM2, S100B, PTGDS, ZNF512, NUDT9, TRIM54, RTN1, DLD, FCGR3A, SUMO3, APOC3, PLXNA1, DDI2, PLXNB2, GLOD4, CENPV, ANXA2, PLCB1, FKBP7, CD163, CFL2, CMA1, GMPPA, HSPA12A, F13A1, ACAD11, FBXO2, ADH1C, LIMCH1, SPAST, PYGL, C1QA, AKR1C3, FBLN5, DSP, PALM, GAS2, MAP1LC3A, BCHE, CAPN5, NCEH1, UQCC6, SPG7, CMC4, MAPRE2, PPP1R1C, AHSG, SURF1, TACO1, PYCARD, TNNI3K, CP, PDE4D, FAM114A1, ERP44, MATN2, SERPINA3, TSTD1, ARHGAP1, CCDC198, SH3BGR, TSG101, RILP, C4B, RBM12, ANKRD2, PRKG1, AKR1C2, QPRT, CCN1, TRDN, TP53I3, LRRC8C, SELL, ADA, ACOT11, MYL7, ACSF2, HOOK2, AZGP1, ENO1, XIRP1, SCAMP2, SBK3, MYPN, AOC3, SNCG, VSTM2L, AAK1, ALDH3A2, CCN2, FUNDC1, GNB5, C1S, TARS1, TUBB4A, KLKB1, UIMC1, GPLD1, RAMAC, ITGA9, TKFC, ABLIM3, KIF21A, APOC1, ZNF579, RAB22A, MYL6B, MCRIP2, STMN2, HOMER1, TH, PPFIBP1, SELENOM, APC, LMOD2, IGF2R, NDUFB1, FHL3, TMEM43, PDE1C, RBP4, CWF19L1, MTHFR, PFKFB2, CFD, SIL1, L1CAM, MYH11, DHRS7C, NSDHL, APOM, DNAAF5, PTER, F13B, PPP1R13L, ME2, DUSP3, SRC, CD109, FGG, GJA5, JUP, HAPLN1, APOL2, ECM1, THY1, CPNE1, SYN2, SUSD2, NDUFA12, A2M, COL6A6, AKR1C1, CTCF, VARS1, HTT, RPL3L, PLBD2, MYCBP2, CCAR1, GDAP1, CA13, GNA13, MED12L, TRIM72, PLTP, NEBL, TMEM65, COA6, CHMP4A, EPB41L3, RAB8B, LDAF1, POGLUT3, CSTA, PTGS1, H2BC5, CSTF1, ORM1, CRYZL1, LMF2, CALB2, NFASC, ITGAM, COL28A1, GPC6, KRT79, FHL1, PBDC1, MYL2, CFI, TMX4, SERPINF2, MUSTN1, GALM, HGFAC, AMBP, CPN1, PI16, GAP43, AKAP12, SERPINA5, ERBB2, FGA, TRADD, DAPK2, HINT2, CHCHD6, C1QB, GLIPR2, UMPS, PHGDH, DCN, NAV1, PNPLA8, CFH, NES, PMM2, NTN1, VAC14, APOD, SBF1, MYH4, RUFY2, ENPP4, PAM, KNG1, SFRP1, GRK5, CHDH, SHBG, HECW2, MYL4, VWF, TNC, FBP1, SETD7, RALGAPB, C6, BZW2, PPP1R1A, PRKRA, ABCB10, KIF1A, EGFLAM, NRAP, PTGIS, CBR3, CAP1, MFAP2, EFHD2, HPX, MYO1C, RAB23, ME1, CPN2, BTD, GLYR1, MYL10, CLGN, IGF2, KPNA1, HAUS1, UAP1, NASP, MYO15A, NEDD4L, DOCK1, SGCE, RABL6, F2, CAPN2, PKIA, ALDH1A2, RBBP9, TMT1B, IVNS1ABP, LTBP4, MACROD1, MRC2, PLD1, XIRP2, SERAC1, FLAD1, DHX15, TAX1BP3, LTBP1, EPDR1, MAP1B, ACP1, SPART, SKIL, SRRM2, CILP, PCYT2, DVL2, ITIH5, IQGAP1, ITIH2, VPS37B, RPS6KA5, TSPAN7, GEM, TPPP3, EFHD1, RNPEP, FGL2, PRDX1, DLG3, AIDA, C2, CLEC3B, PPIB, NDUFS6, PFN2, KLC2, TNS1, HAUS3, CFB, LRG1, TUBB2A, RPL3, GATM, PRUNE2, FLNB, TFB1M, APOB, ACOT7, ACTR3, CGNL1, SAA4, GBF1, FSTL1, NDUFS4, AKAP6, ADD3, NLRX1, F10, S100A10, CAPZA1, DRG1, SARDH, SPON1, SLC25A20, WIPI1, G6PD, CETN2, TMOD2, HSPB7, FOLR2, PLCB4, BCL2L13, CPB2, ITLN1, SMYD2, MVP, DBN1, CSK, PDK3, PPM1F, HMCN1, TPP1, SORBS1, FAM171A1, HSP90AA1, MYH7, FBLN2, FILIP1L, CPT1A, CELSR2, PPP1CC, SERPINC1, ECE1, SSR1, XIAP, MPC2, GLB1, BASP1, ASPG, HP, FLNC, ADD1, NR3C1, VSNL1, CBL, HNRNPH2, NAA25, RCN1, GART, RABGAP1L, CACNA2D2, PLEKHO2, CDC42EP4, SH3PXD2B, PATJ, MEMO1, PKP2, ALB, TNFAIP2, INSR, INPP4B, A1BG, APOA1, GPT, CADM3, CNP, VAMP5, S100A13, VLDLR, NIBAN2, C8A, EPB41L1, GSDME, LIMD1, CORIN, MTUS2, THBS4, PLIN1, NID2, STK11IP, PFKP, CA3, ACBD5, ACSL1, GNPDA2, GATD1, AFM, TP53I11, C7, CAD, AP3B1, EMILIN1, PLIN2, DGKZ, RPGRIP1L, REEP2, EPB41L2, FGB, SPRYD7, PRKCD, LYRM4, SERPING1, QSOX1, ATRN, NEGR1, CELF2, GRB2, STIM1, ITSN1, PRKAG2, FBLN1, APOA2, GC, ACLY, PBXIP1, CLCC1, ABCA8, ADH1B, PPM1K, BMP2K, SERPIND1, DNLZ, SMTNL2, GPX3, SCYL1, ADAMTSL2, NEXN, PTX3, PODN, FAF2, ARMC6, C4A, GNAO1, SORT1, TUBA4A, PLIN5, VASN, POLG2, CTSS, CADM2, NDUFA7, NDRG4, DPYD, EFEMP1, RBP1, PDLIM1, PAPSS2, ANXA1, HLCS, RTN4, PRPH, TF, C1QC, CRTAC1, MICOS13, TRIM2, VAT1, SAMHD1, FDXR, UGDH, HOMER2, TIMM8B, MFAP5, KIDINS220, SCRN1, F12, PTGFRN, CSNK1E, PTPRC, AGT, TPSAB1, TLR9, CTNNA1, MPZ, PRDX4, ADSS2, PPP1CA, CYP27A1, SLC27A6, CCDC88A, ZNF207, CFP, BSDC1, RPTOR, ATP2A2, HAMP, MYL3, AGPAT2, FBN1, CES2, PON1, FN1, CTNNA3, PARP1, RAB21, ALDH1A1, MVB12A, ATL3, MYBPHL, CARHSP1, NTMT1, CAMK1D, NCAM2, TJP2, ARVCF, SDHAF4, LYVE1, AARS1, TBCEL, SUGCT, CD248, ADIRF, STK39, SERPINA7, SERPINA1, RILPL1, RALA, ALG11, CDKN1B, OGN, FNBP1, LPL, EFEMP2, CD81, STIP1, C10orf71, GRPEL1, SBK2, LLGL1, CHN1, APPL1, COQ10A, PDHX, MTPN, NPY, LHPP, NEFL, TIMP3, CTSD, HCFC1, EOGT, PCSK1N, TIMM13, TMSB4X, EIF1AX, HABP2, UBE4A, FCER1G, MICU1, NF2, C1RL, TNS3, MIB2, CKMT2, PDLIM4, CDH2, CD14, PROB1, DNAJC19, USP7, CHL1, PERM1, F11, C3, CNRIP1, PIP4P2, AP1B1, CPVL, PDIA5, MGARP, PALMD, ACTA1, CLUH, FTL, SHMT1, BRCC3, CTNNB1, YES1, CALR, RCC2, LONP1, LRIG1, CYB5R1, IGLL5, DKK3, FLOT2, AFG3L2, SEC61B, VTN, LCP1, TUBB3, GNG2, INA, KCTD12, BUB3, MCU, NFU1, AOX1, COBL, CASZ1, POSTN, CARD19, DPYSL2, JCHAIN, BST1, H1-1, RNASE4, WIPF3, APOA4, TTC28, CCN5, PMVK, XPR1, C1R, UQCC2, HOGA1, TERF2IP, TMOD3, PGAM5, AP2A2, VIM, ISCU, UBAC1, APOC2, ARSB, PLG, TKT, SMARCA2, HMGN5, MRPL57, LPAR1, DNAJB11, ZC2HC1A, CD9
